Gene lists read by software from the paper's tables and supplementary files (Rummagene). Names were converted to human gene symbols, whatever the organism studied; row order is not kept.

Genes (5): CXCL10, GAPDH, IFITM1, MX2, STAT1
Column: 395_2018_709_MOESM1_ESM.docx-0-Symbol_human
Caption: Supplementary material 1 (DOCX 274 kb)

Genes (43): ADAR, AGRN, ANKRD22, BST2, BTN3A1, C1QC, C2, CCL8, CMTR1, CXCL10, DHX58, GBP2, GBP4, GIMAP5, GMPR, HEG1, HELZ2, HERC5, HERC6, HSPA6, IFI35, IFIT1, IFIT2, IFIT3, MX2, NR1H3, OAS1, PARP14, PARP3, PARP9, PLAAT4, RSAD2, SAMD9, SAMD9L, SEPTIN4, SERPING1, STAT1, TAP1, TAP2, TRANK1, UBE2L6, WARS1, XAF1
Column: 395_2018_709_MOESM1_ESM.docx-3-Symbol
Caption: Supplementary material 1 (DOCX 274 kb)

Paper: PMC6244641
